Source: Rummagene, which extracts columns of genes from supplementary tables. Genes are given as human symbols even where the study used another organism, and not in the table's order.

Genes (7): IL5 CCR6 CCR4 CD4 IL13 CXCR3 IL17A
Column: DataSheet_1.docx-1-Target_antigen
Caption: in Table 1 . The materials used for different experimental assays are described in **Supplementary Table 1**  Click here for additional data file

Paper: PMC9204195
